Gene lists read by software from the paper's tables and supplementary files (Rummagene). Names were converted to human gene symbols, whatever the organism studied; row order is not kept.

Genes (14): ASXL1, ATM, BCOR, CSMD3, EZH2, IDH2, KRAS, NPM1, NRAS, RUNX1, SF3B1, SMC3, TET2, WT1
Column: NIHMS3940-supplement-Supplementary_table3.xlsx-Sheet1-Gene
Caption: examine intra-tumoral genetic heterogeneity in AML, deep targeted sequencing (Tar-seq, read depth ~250×) of 10**3**

Genes (103): ABL1, ADAR, ADARB2, ADGRL3, ASMTL, ASXL1, ATM, BCOR, BCORL1, BRAF, CBL, CD44, CDH23, CDKN2A, CDKN2B, CEBPA, CHD2, CNOT3, CREBBP, CRLF2, CSF1R, CSMD3, DDX3X, DNMT3A, DNMT3B, EBF1, ECT2L, EED, EGR2, EP300, EZH2, FBXW7, FLT3, GATA1, GATA2, GATA3, GLI1, GLI2, HELLS, HNRNPA1, HNRNPR, HRAS, HYDIN, IDH1, IDH2, IKZF1, IL3RA, IL7R, JAK1, JAK2, JAK3, KIT, KLHL6, KMT2A, KRAS, LRP1B, MECOM, MED12, MLH1, MPL, MSH2, MSH6, MUC2, MUC4, MYD88, NF1, NOTCH1, NPM1, NRAS, NXF1, PAX5, PCLO, PDGFRA, PDGFRB, PHF6, PIK3CA, PIM1, POT1, PTEN, PTPN11, RELN, RIMS2, ROR1, RUNX1, SEMG2, SF3B1, SI, SIRPA, SLC4A10, SMC3, SMO, SRSF2, SUZ12, SYK, TBL1XR1, TET2, TP53, TP53INP1, TTN, U2AF1, UMODL1, WT1, XPO1
Column: NIHMS3940-supplement-Supplementary_table1.xlsx-halt_gene_list-Total; NIHMS3940-supplement-Supplementary_table1.xlsx-all_exons-a; NIHMS3940-supplement-Supplementary_table1.xlsx-coding_only-ABL1
Caption: targeted sequencing (Tar-seq, read depth ~250×) of 103 commonly mutated leukemia genes (Fig. 1a, **Supplementary Table 1**)

Genes (101): ABL1, ADAR, ADARB2, ADGRL3, ASMTL, ASXL1, ATM, BCOR, BCORL1, BRAF, CBL, CD44, CDH23, CDKN2A, CDKN2B, CEBPA, CHD2, CNOT3, CREBBP, CRLF2, CSF1R, CSMD3, DDX3X, DNMT3A, DNMT3B, EBF1, ECT2L, EED, EGR2, EP300, EZH2, FBXW7, FLT3, GATA1, GATA2, GATA3, GLI1, GLI2, HELLS, HNRNPA1, HNRNPR, HYDIN, IDH1, IDH2, IKZF1, IL3RA, IL7R, JAK1, JAK2, JAK3, KIT, KLHL6, KMT2A, KRAS, LRP1B, MECOM, MED12, MLH1, MPL, MSH2, MSH6, MUC2, MUC4, MYD88, NF1, NOTCH1, NPM1, NRAS, NXF1, PAX5, PCLO, PDGFRA, PDGFRB, PHF6, PIK3CA, PIM1, POT1, PTEN, PTPN11, RELN, RIMS2, ROR1, RUNX1, SEMG2, SF3B1, SI, SIRPA, SLC4A10, SMC3, SMO, SRSF2, SUZ12, SYK, TBL1XR1, TET2, TP53, TP53INP1, U2AF1, UMODL1, WT1, XPO1
Column: NIHMS3940-supplement-Supplementary_table1.xlsx-all_exons-Unnamed_6; NIHMS3940-supplement-Supplementary_table1.xlsx-all_exons-a_1; NIHMS3940-supplement-Supplementary_table1.xlsx-coding_only-ABL1_1
Caption: targeted sequencing (Tar-seq, read depth ~250×) of 103 commonly mutated leukemia genes (Fig. 1a, **Supplementary Table 1**)

Paper: PMC4991939
